Source: Rummagene, which extracts columns of genes from supplementary tables. Genes are given as human symbols even where the study used another organism, and not in the table's order.

Genes (1809): HOXB1 LSM7 MRPS7 PTCH2 AFDN RNPS1 H2AC20 EIF6 SRGAP2 ADSS1 GPC6 POLR2E TCERG1 UBE2E3 CXCR4 ACTN2 ING5 CXCL12 PHF20 KAT5 UTP3 UBE2J1 HEYL AP1S1 IFT172 ODAD2 RPSA COL6A3 S1PR1 UTP18 MTREX ARL13B EFTUD2 EIF1AX IPMK ITSN1 RRAGA COL2A1 CCND1 RPS8 SRP14 RPS2 APH1A PRPF19 MAP2K6 SPRY1 C2CD3 DYNLT1 SP1 RHOC TJP1 GRB2 DLL4 RPL22L1 NEK8 RASGRP2 SRSF6 CD2BP2 USP39 CITED1 TTC8 TCF12 BIN1 XAB2 TGFB1 PPAT FYB1 CACNB4 CFC1 MRPS12 RPGRIP1L CDK8 H2BC1 SNRPA GAB1 CALM1 FLNA SREBF2 CXCL13 SPRY2 H3-7 IFT54 JAK2 PTCH1 CDON MRPL13 NHERF2 RAF1 COX5A SHH HNRNPD GPC2 PLOD2 MAST2 AHI1 EIF2S3 H3-3A WASF2 HNRNPH2 KANSL2 SF3A2 TBL3 NRAS RHEB TBX1 AP1B1 STAT5B HNRNPR UBE3C LDLRAP1 HMGCS1 ERBB4 SF3A1 TPM4 LATS1 RBM10 CAPZA2 CACNA2D2 FRK NFATC4 STN1 KMT2C LAMTOR2 TMEM67 CSTF3 FLNB TSC22D3 SNRPD3 FOXJ1 ACTC1 ADAMTS6 PHF10 CCDC39 STK11 GTF2B PRELP NUMB USP7 KRAS RPS7 TTN ERBB2 KDM5B FCF1 CTTN LTV1 EIF2AK2 PKNOX1 GATA2 SERPINH1 MID1 NOP14 INS NECAP2 RRP9 ADAMTS4 MAP3K7 SOX2 PCOLCE SDCCAG8 TCF4 RPL31 UBB B9D2 PIK3R1 MTHFD1 COX8A TBX20 ALMS1 RAC1 PLCE1 HPX AP2M1 MED12L CTNNB1 NRP1 TUBB2A BMP2 TCAP TNN FOXO1 CFTR APLN ULK3 CACNB2 STAT1 COX6C NKX2-6 RPL5 RPLP0 PAX6 MED9 PDPK1 DPPA4 SYF2 PPARGC1A HECTD1 H3C1 SRP19 CCT8 PDGFB KDM1A RPL26L1 ACTN1 EIF3M ABCD1 SNRPF POFUT2 CCL4 TFIP11 ATM NDST1 LFNG AGRN PEX5 CEP290 NOB1 MAP2K1 EXT1 COX7B SYK PML IFT25 EEF1A1 AGO2 PELP1 PRICKLE1 PEX10 DDX46 KSR2 PDCD1 SETBP1 UQCRFS1 KIF24 SHMT2 IL1R1 PPP2R1A NCSTN H2AZ1 AP1G1 ARID2 EIF3L TFAP2C UGP2 NCBP1 UPF2 DGCR2 CLTB SMS CDC5L IL37 POGZ MDM2 PPP2CA TRADD COL6A1 MED21 AP2S1 PPP1CA MAP2K2 SMC3 CHST11 MED1 RAB23 DOCK6 HNRNPU RRAGB MAP2K3 SH3GL2 STAM PUF60 PLAUR SEC61B SMOX BICC1 COL9A3 CEP72 SRGAP1 VCAN PABPC1 SRP72 SMARCA4 FGF20 PPIE AURKB UBE2U CACNA2D4 CHST13 BTK PIK3R3 GPC1 IRAK1 PRR5 ZEB2 RBBP5 OTUD3 RXRA ACVR2B SYCP3 CTBP1 RPL35A PITX2 COL12A1 DYNLL2 RPS25 IFT43 LSM4 SYCP2 HSD3B2 RPL6 NCOA6 PCGF1 RASA1 COX6A1 BRPF1 CEP41 CRELD1 PYGL CFL2 GNAQ PDE6G HIF1A BMPR2 B3GAT3 IFT27 EIF2S2 KCTD15 VDR BRD1 MKKS MYL3 BBS12 PARP1 ACTR1B PAFAH1B1 GATA3 RPS13 DVL3 PKD2 CENPA NSD1 MGP HUWE1 LOXL4 CDK9 POGLUT1 H3C4 SEC61G TFAP2B CCNQ RUVBL2 RPS14 BBS5 TGFBR1 ADSS2 MAML1 DHX15 SLIT2 TLL1 RPS10-NUDT3 NPHP3 FGF23 MAP3K1 RBM17 RPS3A SEC61A2 PIK3R2 ADAMTS1 ITPKB ECE1 CEP164 ZFYVE16 RPL10 MPHOSPH10 TAB1 TNNI2 TNF RPS6KA3 RPS11 OCRL FBLIM1 KIF7 SRSF7 RPS19 LGALS3 PLXNA4 SNRNP200 PRPF8 WNT5A COL8A2 ARPC1B CCT7 DDX42 USP15 FZD5 ENAH CDK1 AP1G2 SH3PXD2B MMP7 PEX3 STAT2 ESRP1 RUNX2 RIOK1 PHB1 ROR2 SRP9 INHBA LSM6 CFL1 RPL27 RUVBL1 COL6A2 ESRP2 CCNA2 MAPK3 EGF MEAF6 MED15 RPGR PFAS PTK7 DNAAF2 ARPC2 DHX9 RPS18 HMGA2 LEFTY1 PSKH1 RPL24 RASGRF2 NTRK1 WDR75 BCOR MED10 RPL8 AP4E1 LRP1 CARM1 TRA2B UBA1 PPIB TCTN3 EIF2S1 WDR3 KANSL3 MTHFD1L CDKN2B HNRNPA2B1 SNRNP40 HDAC1 BBS2 CALM3 PRDM1 MIB1 PAK2 FDFT1 UTP14C RFNG H3-4 KIAA1549 POU5F1 MED8 MED30 CDK6 BRWD1 AKT1 CXCL2 RPS20 TNNI1 RPP38 PGM1 TCF7 TSC2 DNAAF1 PRRT2 OMD RPS26 LOXL2 SF3B2 HNRNPL FLT3 RPLP1 DYNC1LI2 KAT2A MTHFD2L CCT4 ATR MMP21 NEDD1 RRAS MED4 CD2AP SMARCE1 FBN1 PRKAA2 LSM5 TAB2 VANGL1 PEBP1 NTRK2 WASF3 IKBKG PLXNA2 RPS28 MYBPC3 DVL2 NHERF1 INPP5E TSR1 PLXND1 SALL1 SS18 EPN1 ETF1 CREB1 KCNJ11 GSPT2 INVS SNIP1 SLIT1 MYL1 SEC61A1 COX6B1 CER1 RET DNAAF3 PRPF4 H4C16 IGF1R NOP58 ATF2 NEDD4 CYP21A2 FRS3 TP53BP1 DCTN4 SYNJ1 LAT STK11IP DNAL1 MED18 MED28 NPHP1 COXFA4 RIT2 ACVR1B ACTR3 RAPGEF2 KLB FGFR4 MED6 STRA6 ACTG1 RAPGEF1 DNAJC6 MYC RUNX3 PACSIN1 TGFB3 YES1 SFN LRP2 AMT MED23 ACTR10 SMURF2 LOX HSD17B7 BCL6 DNM3 DYNC1I2 DLX1 RASGRP4 PRMT5 SRC MTOR BCAS2 ARL3 GDF2 MRPS9 NAT8 PDCD1LG2 ACTB HNF4A RIPK1 PQBP1 EPS15 TP53 MEGF8 MMP3 GRAP2 SMAD5 PSAT1 DYNLL1 ITGA6 FGFR2 EDN1 KANSL1 DYNC2I1 PIAS4 ANKRD11 HAND2 RIPK2 NOTUM RARA HDAC3 MED24 SNX17 PIKFYVE SNRPD1 IGF1 RIN1 COL4A2 SNW1 DYNLT3 TGFBRAP1 MEF2A FTCD LRIG1 STK36 MAML3 BCAR1 AP2A1 PPP1CC GJA1 FBXW11 SNRPB PRPF31 ZFPM1 NOTCH3 RPL39 CACNA1C FZD2 PPIH DYNC2H1 UTP11 EIF3G PEX26 SMARCC2 UBTF APRT SMARCA2 CEP97 HNRNPM SRRM2 MYL12B MYOF RPL12 HDAC6 MLST8 RPL39L RPGRIP1 HSD17B4 NUP214 NOL6 HHAT FZD6 MED26 RSPH4A SOS1 BAP1 BCL7C NSMCE2 SRPRB MTA2 BBS7 WDR12 PTK2 MRPL36 ESCO1 GATAD2B SGO2 ITSN2 DDIT4 RACK1 DTX4 RPL7L1 IGFBP3 H3-5 CTNNBL1 CPSF1 MED31 FBN2 WDR35 PNO1 STUB1 CCL25 LEFTY2 SORBS1 FBLN5 CALM2 GP1BA HEATR1 SMAD1 PDGFRA PHKG2 SRGAP3 E2F6 IL6 SMARCB1 DAW1 HDAC4 HDAC8 NF1 HSPG2 MFAP1 MRPL12 GSK3B MAU2 SMO RPS6 MEF2C NSDHL PEX13 SUFU SNRPA1 FKRP HNRNPA0 THOC5 RPS9 QKI PDE2A CDC20 CCNB1 TGFB2 VEGFA BUB1B TNFRSF1A UTP15 PLCG1 SF3B1 ZFPM2 APOB MYH10 COX7C FKBP1A CAPZB ADNP YWHAQ KCNJ8 SNRPD2 GLI3 MED20 RPS27A SMARCD1 NCAM1 COL9A1 PRPF40A JAG1 WDR43 DDX11 COL1A1 DHX38 BMP7 ALYREF COL9A2 GIP HMGB1 DNALI1 TNFRSF14 WBP11 PHKB TWIST1 CDC34 TMEM216 NDST3 RPL36AL IDI1 CCDC40 CDCA5 RPS3 CUL3 MRPS10 MFAP5 CHUK MED13 ELN YWHAZ ENAM ESR1 RPL18A BRAF ARPC3 RAD50 NCBP2 MRPL17 EOGT AP1M1 PES1 RBBP7 FGR DAB2 GATA6 BLNK MRAS INPPL1 CRKL WBP4 FGF6 ARPC5 RPL17 EEF1B2 RPLP2 U2AF2 SDC4 EEF2 CDKN2C RPL3 IRS1 CEP76 P4HB BOP1 CCP110 SAMD11 WWTR1 GART H3C6 COMP TRIM33 PIK3C3 ZMAT2 APH1B MYH9 TNNT2 DHCR7 SSTR3 ITGA2 WIPF1 ACAA1 CHD7 JAK1 WDR46 SF1 TCP1 GPC4 RNPC3 REC8 IFT56 LBR STAT5A BMP1 ENG PBX1 PDGFRB SNX9 COLGALT2 NSA2 CCT8L2 PFDN1 CCL20 BMPR1B UBC YWHAH RRP7A PDS5B RPL27A PLRG1 LRP5 VANGL2 TCF7L1 DNAAF19 CITED2 ZC3H13 EIF3D CCL4L1 EPS8 INSR PPARG KIF17 TBC1D7 SHMT1 EZH2 PEX2 AP1M2 AR POFUT1 EIF3C IRF3 RPL10A H2BC21 CHD3 HS6ST2 MTA1 MYLK RAP1A TPM3 TTR CSF2 LTN1 MFNG STAG1 CWC27 GPC3 DCTN2 CSNK1A1 ESPL1 FOXK1 HES1 PEX1 MRTFA SUZ12 BUB1 MED16 UNC119B STAT3 COX4I1 TGFBR2 NSMCE4A ABI1 NIFK TNNC2 SETDB1 MYL2 SMC1A NOTCH4 NPHP4 RPS5 RHOA RPL13A CAV1 CCT5 RPL11 CSF1R SETD1B AQR NFATC2 UBR2 LEF1 SDC3 PEX6 RPS15A B4GALT7 HNRNPK TCF7L2 HHIP SNRPN ARHGEF7 EBF1 INPP5D SMAD3 KMT2A ADSL BBS9 PEX12 ITGB2 SUPT16H HOXA1 CBX3 KIFAP3 RPS6KA2 TEK DERL2 EID3 IFT88 CC2D2A INPP4B TTC21B HCFC1 RPS27L KIF3A ITK UBE2K JUNB ADAMTS2 PAXIP1 AP2B1 KIF3B ARF1 BRD7 HNRNPH1 CRIPTO PFN1 TBC1D32 DCAF13 TRIM32 ADAMTS8 CDKN1A TIAM1 PDE6D NR3C1 SYNJ2 SHC1 DDX23 EREG TNNC1 VAV2 DCP1A MYL9 NOP56 CYLD SUGP1 GATA1 DYNLRB2 PRKAA1 IFT81 ADAM10 HNRNPC CREBBP ERBB3 TERT SMAD9 FGF1 IQGAP1 TIMELESS MYL6 RPL14 RPL26 FNBP1L DYNC1I1 RNF111 SH2B2 AP1S2 AP1S3 BAZ1B ANKS6 TNNT1 RPL37A TBX3 TTBK2 PAGR1 RPL19 FTO UBE2Z LIN28A IRF7 CNKSR1 EXOC5 DEPTOR MFAP2 NFKB1 RAC2 KAT6B POMT1 LSS TUBA1C DCTN1 PCSK5 SPOP DTX1 RBP1 CCL19 TPM2 UBE2B RPL13 RICTOR EPAS1 EFCAB7 COL4A1 TLR3 RBBP4 RPL36A-HNRNPH2 CD4 TMEM231 STING1 E2F5 TCOF1 POU2F1 KRR1 FGFR1OP2 MED14 KAT2B AGL ETS1 BBS10 CD274 SHOC2 EIF3B RPL3L DYNLT5 PEX19 CDKN1C EIF3A ARHGAP31 DISP2 PSEN2 FGF21 SART1 AKT3 UBR1 EIF4H TMSB4X POMGNT1 LTBP4 ABL1 CCNE2 TBP IMP3 SMAD6 BTRC FIG4 SMC6 SEMA4A PIK3CB EXOSC10 AKT2 BRCA1 PTPRC CNTN6 AMPH RAB3IP APOE EIF3F ODAD3 GPC5 ACVRL1 IL2 PRKAB1 RPL38 FN1 SPEN HDAC2 E2F1 FGF9 COL3A1 HEY2 TCTN1 WWP2 MED11 GLI1 EVC EIF4A3 CXCL11 ARID1A IL6ST H3C3 ARL6 FOXK2 DAB2IP HDAC11 BAMBI NOTCH1 WDR19 CEP152 GBE1 KMT2D SH3GL3 FAU YWHAB AXIN1 DPF1 RPL30 MED22 MAX CDK2 PDCD11 CRPPA GAK PAQR3 TSR2 FOXM1 SMARCD2 RPL41 ARPC4 MEF2D RPS29 USP6NL E2F3 PEX14 CCT6B PICALM DPF3 TSC1 MAPK14 SERPINE1 HDAC5 GATA5 ABCC9 CDC40 MTHFD2 KCTD1 ACVR1 COX7A2L COL5A1 SAP18 CACNB3 MET LYN NOG ACVR2A ARPC1A LZTFL1 SPTBN1 SRP68 CACNA2D3 SMAD2 CTCF RBL1 GATA4 CCT6A BBS1 FMOD SMC5 PITX3 FOS YWHAE MALT1 IQCE RCOR1 FZD4 TBX5 GNPAT EP300 MAPK1 TRIP10 ITGB7 FREM2 NR2F2 NAA38 PRKCA UQCRQ CX3CL1 PAG1 NDST2 UTP6 RPL22 CEP250 IFT38 NPPA STAMBP CSNK2A2 STIL UBE2D2 RPL15 FSTL1 MMP2 WASL CDK5 RASGRP1 CLTC ARNT SMARCC1 GLCE TNC GC KDM2B RPL29 DLL1 HNRNPA3 BBS4 GAB2 MED25 RPS27 CRTAP PAK1 CEP63 HIF3A LCK ITGB3 SLC2A8 HNF1A PRPF6 ROCK1 IL3 TRIM56 HSP90AA1 ARID1B PRKCZ EIF3I ATF3 ZIC3 SETD1A EPHA2 ARRB2 RAB5A CYCS SNRNP70 PEX7 SRSF3 SEMA3E EVC2 MAPKAP1 RBP4 MMP1 BOC EIF1 TPT1 ADAMTS10 RPL36A PRKACA GLI2 PYGB MAP3K3 ZFYVE9 RPL23A CBL SKI CACNA2D1 DHCR24 PREX2 FURIN GOLM1 FGF16 SMURF1 UBE2D3 MYL6B XIAP RRAGD CCT3 BUD31 NME1 TAB3 IGF2 TOP2B RPS23 MAGOHB CAPZA1 NCOA1 CCT2 TLR4 CLTCL1 ARAF TLE1 SOCS3 GAPDH IMP4 PLK1 UBE2A OFD1 HAND1 SERBP1 FOXO3 SLU7 MCHR1 FZD7 TNNI3 SH3GL1 H3C13 PGAM1 BRPF3 CCNC DHX16 WDR5 POMK NEDD4L CCND2 H3-3B SPRED1 ADAMTS3 ROBO1 NEB IRAK2 KSR1 SPRY4 COL5A2 CWC25 ACTL6B MAPK8 EIF4B BMP4 RPL35 HSF1 DCN LCP2 NME8 PIAS3 SKIL HNRNPA1 PCM1 KDM6A PFN2 HSD11B2 CD96 PHF5A TPM1 ESCO2 MAML2 CDKN2D SUMO1 RPL28 GSPT1 MED27 FKTN BIRC3 MTA3 COL1A2 DTX2 ODF2 TFAP2A FOXC1 DPY30 STAT4 JAG2 CASC3 DYNC2LI1 SCLT1 BMP10 YY1 DNAH5 NR2C2 CCL5 MYL4 DVL1 CHST12 AFP ARF4 CXCL16 C1D CDC42 BTLA EIF3E ITGB1 SF3B5 AHSG MMP9 DCTN6 HRAS CCL21 RPL4 LSM3 TRAF2 ADAMTS5 RPS24 RBM22 PLK4 UBE2D1 FBL PTEN TUBA4A CXCL9 NOTCH2 WNT3A RAB8A DYNC1LI1 RAD21 GNA13 ACOT8 ACTR1A DNAI2 SYCP1 POLR2A SLA2 CHST3 TNNT3 PHGDH TUBA1A EPS15L1 PPIL1 PCNT PIK3CD MED29 UTP14A RBFOX2 DRC1 MEN1 BCL2L11 NCK1 SLIT3 NANOG RASSF1 PKD1 PPARA MED12 RPL9 PRPF3 SRF B9D1 NIPBL RAI1 HNRNPUL1 PLOD1 DNAAF4 FGF19 ABCE1 TCF3 HES5 RAC3 SALL4 KIT EEFSEC PPARD FNBP1 PPM1A CDKN2A PBRM1 DHX8 PLXNA3 ASH2L COLGALT1 CHD4 SC5D NPAS2 GPBAR1 CDK4 CNTN1 SDC1 CNKSR2 RIT1 WAS RELA ACTR2 INTU DNAI1 CEBPB UBE2I UQCR11 STAG3 FUZ TGFBR3 CEP57 DNM2 LOXL3 SNRPC RPTOR RRAS2 CHRD ADAMTS9 NOC4L HGF RPL37 MTRR RCL1 UST EIF3K CHTF18 SMC4 SUPT3H EEF1G WASF1 FGF10 IRX5 MKS1 TFE3 NEK1 SNRPB2 MYB SRSF1 RPL18 RPS21 FGF8 IFT140 MBD3 ARFGAP1 SIRPA NUF2 RPL7 RIOK2 NKX2-5 DISP1 ATIC INCENP SEMA3C CACNB1 NEURL1 RAP1B PSEN1 RASGRP3 PRPF38A DHFR EIF4A1 ENOPH1 TYK2 KAT8 UBE2N IFT80 TUFM LAT2 HTT RPS16 SIN3A BMS1 COX5B AMD1 SOS2 RSL24D1 CHMP3 USP18 MED13L UBE4A IKBKB SPARC HSD3B1 MAPK11 FYN RALGDS TXNL4A NEDD8 SDC2 HCCS UBE3A IMPDH2 NCOA2 UBE2S RPL23 CCNB2 EPRS1 DYNLRB1 BAD MED17 USP13 RASSF5 RPS4X MTAP LOXL1 MYD88 MYH7 CLTA SNRPG MSTN NCOR2 FGFR1 VAV1 HEY1 CXCL1 CCND3 ACOX1 RBPJ BYSL MAPK12 FOXH1 MAP3K8 ITPA LTBP1 DYNC2I2 UBA52 AMPD1 CSNK2A1 VAC14 RRAGC MSMO1 MAD1L1 YWHAG ZBTB14 RSPH9 PDS5A FLT1 PKD1L1 PRDM14 IFT57 IFT52 EZH1 CDH2 SF3B4 NEURL1B SMC1B USP9X DCTN5 VKORC1L1 TULP3 IFT46 CTLA4 PXN AAR2 TRIP12 RNF126 MAPKAPK2 ABCD3 TRAF6 JAK3 RASA2 MYH6 PTBP1 RPN1 RPL10L RPS10 SF3A3 PSENEN STAG2 EHMT1 UPF1 NCOR1 MAD2L1 INHBB PIK3CG IFT74 MRTO4 NLK RPL36 SKP2 FGF4 ARHGAP39 SGO1 CWC15 UBE2V1 NODAL CXCL10 JUN DNAH11 OGT SRP54 CEP135 GCG SQLE CDH1 SH3KBP1 IFT20 SMAD7 IFT70A TRIP4 CACNG1 CRK CNTRL CWC22 MCRS1 ASXL1 MSH6 MMP13 KDR BIRC2 UBE2M PSIP1 CUBN RPS15 DMD UBR4 CEBPA CRNKL1 RB1 RASGRF1 RPL7A USP33 CEP89 LUM AP2A2 E2F4 SMU1 RPL34 FGFR3 CYP51A1 NUMBL FOXD3 SOX9 DPF2 SYNGAP1 SRSF4 BUD23 NDC80 SF3B3 EIF3H ARRB1 MED7 HPRT1 FGF2 ITGA2B PWP2 PYGM GATAD2A TNR ITCH H4C1 DYNC1H1 PLXNA1 HNRNPF PIK3CA SMARCD3 MYOD1 PLAT FABP7 PTK2B ACTL6A PVR EGFR ODAD1 ZAP70 DNM1 RPS12 BLK TCTN2 TGIF1 SMAD4 EIF5B A1BG IQCB1 RAD21L1 WDR36 MDC1 RPS6KA1 FRS2 MBD2 CCL11 MAP2K4 YEATS4 DYNLT2B KLF4 CXCL5 CDK19 IFT122 FOXC2 GDF1 NCOA3 AAK1 ADAM17 RUNX1 PTPN11 BUB3 RPL21 B3GALT6 RPL32 HCK LRPAP1 SNRPE ACAN GRK2 LAMTOR3 SNX18 GAS1 ACVR1C ZMYM2 HDAC9 SNAP91 HIP1R FOXO4 PAICS PACSIN2 REPS1 BMPR1A EIF4A2 MED19
Column: pgen.1010252.s004.xlsx-S2_Table-Gene
Caption: Results of real data application.(XLSX)  Click here for additional data file

Paper: PMC9205499
